Source: Rummagene, which extracts columns of genes from supplementary tables. Genes are given as human symbols even where the study used another organism, and not in the table's order.

Genes (11): ENTPD1, IL7R, CD8A, CD28, CD38, CD27, CD4, CXCR5, FAS, CCR10, KLRB1
Column: JMV-93-5608-s001.doc-0-Specificity

Paper: PMC8242373
